Paper: PMC8403398
Gene lists read by software from the paper's tables and supplementary files (Rummagene). Names were converted to human gene symbols, whatever the organism studied; row order is not kept.

Column: 12263_2021_Article_693.nxml--Gene
Caption: to sort and select the top 25 upregulated and top 25 downregulated circRNAs (Table **3**)  The significantly differentially expressed top 25 upregulated and top 25 downregulated circular RNAsKPNA5TRNT1UGGT2PCMTD1DPY19L1P1CCT2DNAH14MBNL1ATP8B4WHAMMP2DNAJC3VPS8IARS2GLMNDIAPH2PRIM1PAIP2PTBP2XPO1AKAP7BRWD1NEK1LINC00630OLA1YY1AP1SRGAP2BDHTKD1CDC42BPADOCK8TRAPPC10FNIP2DNAJB6TUBG1CPSF3CCT3CORINABL2PLCG2CCDC88AMCMDC2NPLOC4FAF1TACC1ARPC2DENND1BSGK3, C8orf44-SGK3ABCC1LINC01588MAST3
Genes (44): ABCC1 ABL2 AKAP7 ARPC2 ATP8B4 BRWD1 CCDC88A CCT2 CCT3 CDC42BPA CORIN CPSF3 DENND1B DHTKD1 DIAPH2 DNAH14 DNAJB6 DNAJC3 DOCK8 FAF1 FNIP2 GLMN IARS2 KPNA5 MAST3 MBNL1 MCMDC2 NEK1 NPLOC4 OLA1 PAIP2 PCMTD1 PLCG2 PRIM1 PTBP2 SRGAP2B TACC1 TRAPPC10 TRNT1 TUBG1 UGGT2 VPS8 XPO1 YY1AP1
